Paper: PMC3655166
Gene lists read by software from the paper's tables and supplementary files (Rummagene). Names were converted to human gene symbols, whatever the organism studied; row order is not kept.

Column: pone.0063364.s005.xls-net_genes_txt-Supplementary_Table_C_List_of_51_marker_genes_used_in_the_study
Caption: , **Table S3**  List of 51 marker genes used in the study. (XLS)  Click here for additional data file
Genes (52): AKAP8L APLP2 ARAF ARHGEF40 ATP6V1H BNIP3L BRAF CCN2 CD59 COMMD9 ENPP4 FAM131A FZD7 GLT8D1 HDAC9 HSF2 ID1 KRAS LEO1 MAP3K7CL MKI67 MORF4L2 NAP1L1 NOL3 NUDT3 OAZ2 PANK2 PHF21A PKD1 PLD3 PNMA2 PQBP1 RAF1 RNF41 RSF1 RTN2 SLC18A1 SLC18A2 SMARCD3 SPATA7 SSTR1 SSTR3 SSTR4 SSTR5 TECPR2 TPH1 TRMT112 VPS13C WDFY3 ZFHX3 ZXDC ZZZ3
